Paper: PMC2656544
Source: Rummagene, which extracts columns of genes from supplementary tables. Genes are given as human symbols even where the study used another organism, and not in the table's order.

Column: 1471-2407-9-74.nxml--Gene_Symbol
Caption: Using this approach, 1**2**  Selection of genes modulated at least 2 fold after E-cadherin and/or P-cadherin induction with respect to control cellsCDH18CDH4CLECSF2COL12A1ITGB2MMP14SERPINE2ADD1ARHGDIBCDC42ILKEDN2FGFR4HGSKDRNFKBIAPTPRMVEGFCATF3BHLHB2HIST1H4CCCNG2EGR1JUNBRRM2WEE1CXCL1IL24
Genes (28): H4C3 NFKBIA CCNG2 CDC42 ILK CDH18 SERPINE2 EDN2 ATF3 JUNB HGS EGR1 RRM2 COL12A1 ITGB2 VEGFC IL24 WEE1 CXCL1 ARHGDIB KDR MMP14 BHLHE40 CLEC2B PTPRM CDH4 ADD1 FGFR4

Column: 1471-2407-9-74-S4.doc-0-Gene_Symbol
Caption: a wide a range of biological functions, including signal transduction and growth factors (VEGFC, FGFR**4**)  Additional file 4Complete list of genes modulated by E-cadherin and/or P-cadherin (at least 2 fold with respect to control cells) in 231 cells. Genes modulated by E-cadherin and/or P-cadherin are grouped by function and arranged by alphabetic order. The genes differentially expressed with statistically significance (FDR < 0.15) between E-cadherin and P-cadherin are highlighted in red bold letter  Click here for file
Genes (143): MMP14 WEE1 SDC3 FGFR4 ARHGDIB FBXO5 RPL37 TLE1 CDH18 PAX8 ATF3 KYNU CLEC2B PGD KLHL2 H4C2 H4C11 MDK CDK2AP1 H4C3 GABBR1 CDH3 KRTAP4-7 UBC SHMT2 TCF3 ABCC3 RPS16 TST PLIN2 LRRC28 TPT1 PABPC1 VEGFC ATP1B1 COL12A1 TSC22D1 SRSF8 SND1 TNFAIP3 CDH4 KISS1 SGCB LMO4 MAMLD1 MSH6 NFKBIA MAPKAPK2 IFI44 EGR1 MMGT1 IL24 FOXO1 PRPS2 ITGB2 SOCS1 PTPRM ZMAT1 NR3C1 RPS6KA2 FANCC PSMB2 PMAIP1 SPINT1 SLC2A3 PTTG1IP SKP2 GAS1 MFHAS1 CENPU BHLHE40 AKAP12 JUNB SPINT2 CD164 SCD SLC1A3 LIFR DAZAP2 ADD1 EIF1AX HSPA5 HSPA2 GABRE CDK14 ABCD3 GLRX CDKN2D RALBP1 FPR1 MIER1 HGS NCBP2 GNS ELOVL6 CITED2 XBP1 CENPW ILK CDK16 CDCA8 PDGFA PKMYT1 TRAF1 CCNG2 NEDD9 HMOX1 CENPA MERTK PSAT1 SQSTM1 SMIM3 PSAP ROR1 SERPINE2 FBXO32 SGK1 CAPRIN2 EIF4A1 CDC42 EDN2 KDR MACROH2A1 PIN4 TIMM21 CALR LCP1 OAS3 ZER1 NREP HS3ST3B1 EIF3J MRRF NFIA CCNA2 CDH1 RRM2 CCNG1 SEMA4D ALG6 CXCL1 PDCD4 NFE2L1
